Source: Rummagene, which extracts columns of genes from supplementary tables. Genes are given as human symbols even where the study used another organism, and not in the table's order.

Genes (593): IFIT2 BST1 CCRL2 ATG7 IL2RA ALCAM MAPK1 LY96 TLR10 PLA2G6 ITCH PRKCE PSMB8 CD79B ATG12 DUSP4 IL12A IL2 MSR1 IL16 ATG5 CYLD VEGFA TIRAP CCL13 CMA1 TAPBP CXCL14 ILF3 IL5 C5 TNFRSF4 OSM RELB F13A1 C8G TBP CCR9 CARD9 BATF CD59 ATF1 FOS GZMB TRAF2 CD2 NOD2 CD99 DPP4 IL24 IL18 EGR1 TNFRSF1B CLEC7A A2M G6PD CD80 IRF8 XCR1 MAVS CD53 FADD IL13RA1 MAP2K1 NCR1 CTCFL PLAUR NUBP1 C6 CTSG LAMP1 IFIH1 IL12RB2 CD86 ZKSCAN5 CNOT10 ITGA6 EP300 CD1B IL34 PMCH EIF2B4 PSEN2 APP IRF4 IL19 DUSP6 ICAM4 CD37 PNMA1 GUSB STAT5B CSF1R ISG20 IFI35 CCL5 CD207 F2RL1 PRF1 IL1R1 CD276 GZMK KLRF1 ECSIT SMPD3 ZC3H14 AICDA JAK2 FCER1A FUT7 FEZ1 COL3A1 SOCS1 PRKCD SBNO2 CD3E IL17RA FCER2 TNFRSF8 CCL16 TOLLIP CD180 TNFSF8 CCL19 NLRC5 TFE3 TNFRSF18 IL1RN SAP130 CD74 FUT5 CX3CL1 IL11 TNFSF4 IL33R IDO1 MME TP53 POU2F2 CCL25 JAK3 TBX21 CLEC5A IL6ST IRF5 CXCL10 CASP8 IL10RA SELPLG RUNX1 FOXJ1 SPACA3 POLR1G IRAK1 BCL6 IL5RA CD96 PVR C1QA SELE IGF1R COLEC12 NOS2 ELK1 CCND3 SPN TANK LAG3 HAVCR2 PDCD1 CCL3 ENTPD1 ETS1 CSF2RB AKT3 LIF CREBBP MCAM MARCO CD40 EBI3 CEBPB TREM1 NOTCH1 IRAK4 TFEB CDH1 BCL10 CD8A CD34 CSF2 TCF7 C8B CD8B ITGAE SERPING1 SPINK5 TGFB1 MS4A2 CXCL12 IL12RB1 LRRN3 MX1 DHX16 CTSW RUNX3 TXNIP SAA1 CX3CR1 TLR1 BST2 TFRC NUP107 TNFSF11 IL3 TIGIT IL2RG MPPED1 MAP4K2 ARG1 CHUK IL1A IL4R SELL ITGA4 MUC1 CD63 COG7 TLK2 IKBKB TNFSF10 PSEN1 EDC3 NFATC2 C1QBP SIGLEC1 LCK LRP1 IL25 TLR3 TLR8 SLAMF6 CD47 CXCR5 CD7 CD9 CMKLR1 FOXP3 CDKN1A HDAC3 MFGE8 NOD1 CCL14 ST6GAL1 IL13 FLT3LG TLR9 REL POU2AF1 ELANE IL27 RIPK2 ITGAX FN1 PTGS2 CD160 IL6 PRPF38A CD3G LY86 LYN CCL22 PRAME CFP CXCR6 PASD1 CXCR3 PSMB9 NFATC1 IRF3 BCL2 C8A VEGFC NCF4 MYD88 CCR3 HCK CSF1 SPP1 CARD11 TMUB2 TAL1 IL17B TNFRSF12A PIN1 MAP3K5 GPATCH3 C7 CYFIP2 ABCF1 TNFRSF11B IFIT1 TNFSF14 CD1D TNFRSF1A ITGA1 PSMB7 SYCP1 ICAM1 CCL7 TNFSF12 ENG FLT3 PPBP THBS1 SMAD2 TRIM39 CCL24 CSF3R PDCD1LG2 AXL MRPS5 CD79A PTPRC IRF2 CD244 TRAF6 HLA-DPB1 TNF APOE S100A12 IRAK2 TLR2 TNFRSF13C CD6 MST1R TTK TLR7 IL23A IL7 SLC11A1 PAX5 IL21R CXCL8 AGK IL12B IL21 AMBP CD163 HPRT1 KLRK1 TNFRSF13B RELA CC2D1B STAT6 TNFRSF14 ICAM2 STAT3 CASP10 CD274 IFNGR1 CSF3 CD70 CCL28 IL18RAP ITGA5 IL10 IL1RAP MRC1 EOMES CD3D TYK2 SLAMF7 CD200 CREB1 IL3RA TMEFF2 ANP32B IL15 AMMECR1L CD1C IFNG CNOT4 CD27 TAB1 CD44 BID NT5E ATG16L1 CREB5 HRAS ZNF205 CD83 C3 NFATC4 HAMP TNFRSF9 NCAM1 PIK3CD C1R CLU CEACAM1 JAM3 MNX1 TLR4 CASP3 IL22 IKBKE SIGIRR YTHDF2 ZNF346 BLK CD36 PECAM1 LTB ITK CFD IL22RA1 PLA2G1B CCL4 ANXA1 CCL8 PDGFC GZMA RRAD FYN MAP2K4 SPO11 CCL2 CD19 CTSL BTK LCP1 MASP2 ABL1 CDK1 TNFAIP3 NFKB1 HSD11B1 KLRD1 BAX CCR7 RPS6 TLR6 CD28 MERTK SYK HMGB1 CCR4 TNFRSF11A C4BPA BTLA ZNF143 MS4A1 PDGFRB EGR2 BIRC5 IL4 IL2RB CCR2 MAPK8 CD81 CCL20 CDH5 CXCL13 RORA IL17F MAPK14 NFATC3 BLNK NLRP3 ATF2 THY1 POLR2A RORC TICAM1 CAMP IL1R2 TNFSF15 GATA3 CTSS IL17RB TAP1 LGALS3 FCER1G SERPINB2 CCL17 TNFSF18 CD68 PPARG LY9 IFNB1 SMAD3 CD22 ITGB1 ALAS1 SLAMF1 KLRB1 ZAP70 KLRG1 IL23R MTMR14 C1S CD58 ADA IL22RA2 MAP3K7 IL15RA MAPKAPK2 TRAF3 MASP1 LAMP2 ITGAL PIK3CG ITGAM MAP3K1 CXCR4 RAG1 GPI SDHA ITGA2 JAK1 CD1E CCR6 SH2D1B USP39 INPP5D CD48 CRP CFI THBD ARG2 OAS3 ICOS IL6R TNFSF13B MEF2C TBK1 NFKB2 DNAJC14 IL18R1 KIT TGFB2 CD164 CTSH CD84 ATG10 ISG15 SPA17 CCR5 TNFRSF17 VCAM1 CCL26 GTF3C1 TREM2 PLAU NRP1 SH2D1A IKBKG LTF MEFV ITGB2 ADORA2A IL7R IRF1 ATM S100A8 C3AR1 C1QB CD38 PSMD7 IL1B RIGI AIRE IL13RA2 MAP2K2 DOCK9 S100B LTBR DDX50 NFKBIA C9 FAS NEFL EPCAM LCN2 CD55 CD5 TXK ITGA2B NOL7 ERCC3 CCL1
Column: pgen.1007571.s006.xlsx-S6_Table-Unnamed_1
Caption: List of genes used to elucidate immune signatures in canine basal and luminal iUC.(XLSX)  Click here for additional data file

Genes (692): KLRK1 PHLDA1 UBE2L6 MYH11 NUPR1 CDON RAB31 TOB1 PRUNE2 THBS3 OAS2 KIT GLI3 SLC37A2 COPA MCM4 MTHFD1 PKD2L1 EEF2K DHCR24 SLC15A3 ACACB FGD6 NES DUSP2 ILK SSPN SGPP1 SLC35A3 GPX3 HSP90B1 LYN HDAC9 TSHZ2 VSIG10 RBMS1 NCAPG2 GLCCI1 AP1B1 ARG2 HSPA2 IL12RB1 DNAJB4 SQLE LSS NET1 FBN2 SLC14A1 PTPN3 PCOLCE CACNB1 IRAK1BP1 ETNK2 SLC43A1 CMTM8 ADAMTS1 ATP9A TSC22D3 FOS CRH GASK1B ARHGAP6 IL4 CBR3 TTK HSP90AA1 CDKN2C KIF14 ARID5A NCK1 ITK HPGDS GJB3 CD226 PLEKHF1 EMP2 KCNG1 CCN1 PSME2 BNC2 IFT81 UBE2C ABHD2 PLEC DZIP1 NPR3 LAMA4 EXOSC7 ARHGAP31 EPHA3 ACP5 CCDC69 IL20RB SVIL HELLS WDR44 TFAP2C MAP7D3 ZWILCH DHRS3 TUBB4B FLT3 RND3 PCDH9 CALB1 PABPC1L TEX15 FGF13 IGSF10 HMCN1 DSCAM ACTA2 ERCC6L TAPBP PLAGL1 EFNA4 DSE RSAD2 COL14A1 SELENBP1 GLT8D2 ZNF483 SPATA6 CAPN3 LONRF3 HSPA12A ZHX2 ECE1 KCNN3 TRIM8 RARB CALML4 ART3 COL1A2 ALOX15B SCN9A NEK2 TMEM45A SLC20A1 EMP3 ADAM20 LMCD1 LAMA3 SLIT3 GPRC5A GALK1 IFIT2 NPHP1 KRT17 FCRLA TRIB3 WARS1 CENPP MSC IFIH1 RFTN2 HMGCR PDE4D CASP10 COL6A3 C1R MPDZ PRKD1 MYLK GPC4 GATM DNA2 CLCF1 MSH2 NTF3 SLC7A2 CD58 APOC2 AMIGO2 ATP11A MSMO1 NFIA LSR KRT80 GHRHR SOX5 RPS6KA2 SPTLC2 PTPRO PTER G6PD RELN DNM1 SRGAP1 IKBKE TMCC3 SLC8A1 RAB38 FRMPD1 ELOVL6 ANXA3 LUM MYBL2 EFHC1 DCTN5 JPT1 BDH1 IQCK CENPM AOC3 KYNU MCM10 DUSP5 RNASE4 POU6F1 ABHD3 DNM3 CCNE2 CEP76 PDE5A PCNA ANK2 GSN PALLD NAV3 NHS AXL PARP14 NPL CEBPB MDM2 NAP1L1 PARP8 SYNE1 DYRK4 ZNF804A TTYH3 SLC22A4 SMTN ZMYND10 ITGA9 TNFSF11 MAP2K6 ADAMTS12 ISG15 CCNA2 GAS6 PLA2G4A ANPEP CYP27A1 DACT1 TRANK1 ASNS IGF1 ANXA6 CALCRL SLC6A12 COBL RIN3 CCN2 HPN TMEM108 SPP1 TMBIM1 ARHGEF6 RGL1 MN1 SOX4 THOC3 TMEM116 CACNA1A NRN1 HS3ST2 ZFAND2A PEX11A RND1 GSDMD ATP1B1 AKAP6 TSPAN5 SGCG TRIM59 ZNF608 ST14 ARL4A CCNA1 C1RL TMEM106C CLGN PTPRD DNER PFKFB4 AKAP7 PROS1 SRGAP3 PHTF1 PVR GALNT6 NOVA1 RSU1 ADAM19 S100B IFI6 ARL4D PCK2 FBLN1 MMP8 COCH TUBA4A PDGFRL PRNP TMOD2 PTGER2 NCAPH ICAM4 TINAGL1 ALDH1L2 NPAS3 FEN1 PLA1A SV2B CLEC3B MAPRE2 RGS12 ANTXR1 FN1 RNF19A GDA HSPA5 CLMN RORA ARHGEF16 ANLN PHACTR1 MAD2L1 ISG20 ADAM23 SH3BGRL SCD ABCC2 C1S KANK2 MMP24 HFE TRIM69 KIF20A CPA4 CASS4 MOXD1 ANGPTL1 FGFR1 CLSTN3 CTSZ ATP6V1A TNIK CD9 CKB MBD5 CDC20 SAMD9L TCTN2 PMP22 EPHB1 TRIB1 USP2 MYOM1 KIF18B PELI2 ST3GAL1 TK1 TACC3 COLEC12 ASPM GFPT2 RHOBTB3 SLC37A1 MGST3 KIFC1 PLAUR F5 STMN1 FANCI DHCR7 GJC1 GXYLT2 PLSCR4 TRIM25 AASS PDLIM7 UBA7 TGM2 NAMPT RNF213 TIMP4 HIVEP3 FAM110B ADAM12 ADAMTS2 RCN1 QPCT MAP1B HNF1B SLC1A5 PPM1E ADAM11 CKAP2 SPEG GRK4 CADM3 TNFSF18 BATF3 ZNF428 EIF2AK2 ATP10D DPT TFRC ALCAM DERL1 KCND3 SESN1 LBH TXNDC16 SLC12A7 ADAM22 SPRY2 JUND DYSF MAML3 SLC9A7 IRF1 CERS6 FRMD3 PLEKHH2 PDE1C DHX58 DDX60 ZDHHC14 TNFAIP6 CSRP1 VEGFA PNPLA6 FAM20A SPC24 VEGFC ICAM1 FAM78B FKBP7 NEFH TMEM100 DTX3L CENPI COL6A1 TIAM1 MITD1 TCOF1 RAB30 UBE2T PMEPA1 EGR3 TPX2 APOL6 CRABP2 PENK ZDHHC12 TGFBR3 PDGFD SLC7A1 BLVRB CD59 NRP1 PML F11R MAOA CNTFR CA9 HESX1 TRAF4 SREBF2 CDK2 DDR2 SBNO2 CYP11A1 ZCCHC24 MAN1C1 ATP8B2 MMD MCAM MCM5 VWA5A SCN1B CCND2 SOCS3 BCAR3 DKK3 BUB1B IFFO1 B3GALT5 CDK14 TRIM38 NDRG1 FGL2 SAMD4A SEL1L3 TLR8 FABP7 TCN2 CACNB3 JUP VASH1 GEM FYN INCENP F2R IFI35 PLXDC2 ACLY SERPING1 RDH11 PTK2B B4GALT4 ALDH1B1 CAMK4 SLC30A3 ARHGEF4 NINJ2 TRIM14 SAT1 EPHA2 RIMS3 OAS3 DNAJC6 CPT1A MAST4 CHAC1 ALDOC TJP2 FAT4 RTKN2 FOXM1 LRP1 SIAE RALGPS2 TRIB2 CERK CLIC4 ROPN1L EIF4E3 MKX SNCA PXK SERPINF1 FST GRAMD1B DRAM1 THSD7A VCL SEMA7A RAP2A LY6E GGH TMEM209 FLNA CCDC80 CALHM2 ACVRL1 CAPN5 LOX GATA1 CYRIA ATXN1 EML2 SLC7A5 CRYBB1 PSAT1 F2RL1 KIF23 DAB2 RRM1 CDK1 TAGLN2 FHDC1 FGF5 OAS1 DNASE1L1 CLDN3 CYP1B1 TNS1 LGALS1 COL5A2 PTGS1 CX3CL1 MUC1 TNFSF12 RASSF1 GUCY1A1 GPR15 MID1IP1 TFEC PCDH7 TET1 BATF2 CDCP1 BMAL1 RNF122 MCOLN1 CREB3L1 NID1 SAXO6 THY1 EPS8L1 RIGI PARP9 SNTB2 NCR1 ARNT2 TEF ENOSF1 CEMIP2 APOD INHBE PLIN2 JAKMIP2 EFNA5 RASSF2 DLGAP5 ALAS1 TBX21 MX2 MFSD6 ZBED4 ANGPTL2 PRC1 SSB SPOCK1 RNF150 APOC1 COL4A3 SSBP2 GM2A CDC45 NEDD9 PIMREG ORC1 TES NIBAN1 LPCAT3 SLC16A3 MCM7 OSGIN2 FOXO1 MAOB RGS16 PBX1 ANXA1 IL24 TMEM97 RUFY3 DDIT4 IFI44L NPR2 MYH10 RAP2B FASN ABCG1 NCAPD3 FLNB ADAR RALGDS GADD45G RRM2 DUSP6 PLK1 PRSS23 ITGA10 CIT LDLR RFTN1 MXD1 NFE2L3 PTGER4 AURKA FKBP5 KPNA2 SPARC SORL1 NMT2 TMEM8B NELL2 NMB HRH1 TKT SHMT2 SLC31A2 GRB7 MS4A1 CDCA3 RAD51AP1
Column: pgen.1007571.s006.xlsx-S6_Table-Unnamed_3
Caption: List of genes used to elucidate immune signatures in canine basal and luminal iUC.(XLSX)  Click here for additional data file

Genes (41): CD80 NOS2 PTGS2 IDO1 ERBB4 IL6R ARG1 HSP90AA1 CCR4 IL1R1 CD86 DNMT1 LAG3 CXCL10 IL21 CDK1 IL6 CD101 IL4R ERBB3 VEGFC TFRC TIGIT VTCN1 RAET1E VEGFB HAVCR2 ICAM1 S100A8 IL13 TGFB3 BTLA CD34 FOXP3 CD28 CD274 ANXA1 IL2 ERBB2 VEGFA IFNG
Column: pgen.1007571.s006.xlsx-S6_Table-Unnamed_5
Caption: List of genes used to elucidate immune signatures in canine basal and luminal iUC.(XLSX)  Click here for additional data file

Genes (156): SELE REL MSH6 TREM2 GPI ATP11C KIT SPN SELL CCL20 AXL APBB1IP ITGAX SELP BCL6B EPHA2 CACNB3 C3 CTSS HOXB4 SP3 FTH1 ZFP36L1 JAM3 SLA2 SHH DLL1 FCER1G IL33 LCK CCR7 SH2D1A FLVCR1 ELF4 SYNCRIP CD74 BLNK BMP4 CD3D FYN PRKCB NLRP1 LTB GAB2 CTSH SRF EFNB1 FLT1 PODXL MYD88 THBS1 PLCL2 CCL5 KITLG DOCK11 MADCAM1 MNDA PRKDC ANKRD17 MFNG S1PR1 JCHAIN CARD9 PPARG ITGAL CCL8 C3AR1 SUSD2 MAPKAPK3 RTKN2 CAMK4 HOXB7 MEF2C SIX1 EGR1 TNFAIP3 CORO1A FLT3 HYAL2 ILF2 ADAM8 CD244 IL7 OSM MKNK2 PTAFR CD36 CD1D BAK1 LEF1 BATF2 NLRC3 CCR2 SLAMF6 BATF PTPRC STXBP2 CIAPIN1 CD5 TGFB1 HCLS1 HAVCR2 TXLNA IL6 SFRP1 HOXB6 IRF4 TEC NCSTN PLCG2 PSMB8 CCL14 LAT SNX10 FOXP3 TNFSF18 TRIM32 NOD2 TRPM4 CCL7 LIF PRKCD ENPP2 ITGB2 TNFRSF25 ITGA9 PDGFB LYL1 INHBA TLR8 BNIP3 IL18BP TNF CDH17 SIT1 NBEAL2 ANGPT1 TNFRSF1B CD6 BAX TNFSF12 CD79B PTK2 CH25H IL2RA HMGB1 PKN1 CD3E B2M CD34 TNFSF8 WNT5A TNFRSF4 EDNRB SLAMF1 CXCL14
Column: pgen.1007571.s006.xlsx-S6_Table-Unnamed_7
Caption: List of genes used to elucidate immune signatures in canine basal and luminal iUC.(XLSX)  Click here for additional data file

Genes (91): LYPLA1 UBE2T RRM2 KCNMA1 LMO3 CDKN3 STMN1 ACTC1 LPP ANLN CCNA2 RFC4 FLNC IGFBP5 AURKB NOTCH1 NUSAP1 TPM2 RAD51AP1 CDK1 UBE2C SNX5 IGF1 MCL1 ANXA2 CCNE1 DES CTSF NUPR1 SMC2 MAP2K1 CHEK1 TPX2 BUB1 CRYAB EZH2 ACTG2 CA9 PRC1 CKAP2 NME1 PTPRE TSC22D3 EXO1 H2AX CX3CL1 PLEKHB2 CYFIP2 GPX3 FERMT2 GRB2 RFC3 UHRF1 PCP4 NDC80 ATAD2 HMMR PPP1CA PCNA MAD2L1 RACGAP1 CCND2 PGM5 AURKA PPP1R13B ASPM HDC SORBS1 PEG3 ACTA2 SERPING1 MMP23B MTMR11 DLGAP5 COL14A1 MYH11 FEN1 ZMAT3 MCM4 PRKD1 TTK VRK1 CXCL12 MFAP4 PIK3R1 MBNL2 CCNE2 MCM7 KIF23 FHL1 CSRP1
Column: pgen.1007571.s004.xlsx-S4_Table-Unnamed_1
Caption: List of genes used to associate p53, p63 and PPARG pathways in canine iUC.(XLSX)  Click here for additional data file

Genes (33): CCNA2 KRT14 SERPINB2 TNC PTHLH SH2B3 SFN S100A8 PRNP CD82 CDK6 HBEGF IL1RAP PI3 IGFBP6 ADA IL1B KIF23 IGFBP3 XPC ITGA3 MYC CSTA PLAU LYN RAC2 CKS2 GFI1 S100A4 CCNG1 PTPN12 PMAIP1 SERPINE1
Column: pgen.1007571.s004.xlsx-S4_Table-Unnamed_3
Caption: List of genes used to associate p53, p63 and PPARG pathways in canine iUC.(XLSX)  Click here for additional data file

Genes (33): PEPD IGFBP3 RARRES2 MMP9 SCNN1G ACTA2 IGFBP5 TBXAS1 SDC1 SOCS3 ELOVL6 CCN2 MGST1 TPM2 COL1A2 VIM GDF15 KRT20 PC CEBPB CAV1 IL6 ACOX1 JUN ACADM CYP4B1 TCF4 PPARG COL1A1 IGFBP6 ACAA1 SERPINA1 ACSL1
Column: pgen.1007571.s004.xlsx-S4_Table-Unnamed_5
Caption: List of genes used to associate p53, p63 and PPARG pathways in canine iUC.(XLSX)  Click here for additional data file

Genes (829): NSF TJP3 PGPEP1 SORBS3 NQO1 FMO1 SREBF1 ZKSCAN1 IFFO1 GPC3 MMP15 TCN2 S100A8 RIGI RRAS BACH2 TLN1 UPK3A SYNGR1 BMAL1 SOD3 NAMPT MMD ECI2 SSR1 DAAM2 SYDE1 REPIN1 APH1A BCHE LIG1 DDR1 SAT1 CLDN3 CLPTM1 CHRDL1 PLEKHA6 THY1 KYNU IFT27 MYO10 PROM1 FERMT2 B3GNT3 NFRKB MARCO NLK TXNL4A AFTPH CLIC4 ZNF217 TOM1L1 CACNA2D3 RBPMS CCN1 TMEM97 PIK3C2B DNM2 C1orf116 KLF15 TNFRSF1B PEX11A MAPKAPK2 NCS1 PRUNE2 TST TNFRSF9 UPK3B OLFML3 ATP8B2 ERN2 TNNT1 ECM2 ACACA METTL25B TAP1 TDO2 LSR LAMP5 NID1 NR2F6 POPDC3 RABEPK AMT ACTC1 IFI44L GPRC5C ARHGEF4 ARFGEF1 IKZF4 FXYD5 PFKL FOSL1 AXL CYP2C18 MYLIP RALB CAPN5 OLFML1 FILIP1L LIF TMEM176A RALBP1 SLC20A1 WDR6 TFCP2L1 JAG1 ARL6IP1 MMP1 LOX DPT KIF18A SLC27A2 KLK10 CYP1A2 DENND2D ACTG2 FBP1 KRT12 IFI6 NNMT OSBPL1A SLC16A5 PITX1 FAT4 OVOL1 TGFBR3 KIAA0930 SH2B3 LIMS2 EMILIN1 GEM IFI44 RNF19A ATP10D ELMO2 CPVL GGA3 PPEF1 LY6E JAM3 MAMLD1 FBN1 GRAMD1C IFI35 CTSH INAVA LSP1 FHL1 LYN SAP30 USP21 FOXA1 SETMAR OVOL2 CRH RASL12 SORBS1 PLLP CDH2 ACTN1 AGR2 NLRP3 PSTPIP1 FMOD MAPK13 TNC PRSS23 AP3S1 KLK6 SLC15A3 SERPINF1 CNNM3 TBX2 ITGAM PHB1 ACP6 CXCL10 FABP6 ATF2 POF1B MRC2 NIBAN1 DKK3 WDR44 PSMB8 CYP1A1 GPR132 IFIT2 TLE2 SLA ANXA3 AKT3 COL1A1 UGGT2 GHR TOMM34 PRKCZ GOLGA1 PTX3 CTSE PRKCQ DENND5B SPOCK1 MAP4K4 HSD17B4 APP CAV1 EYA4 ALDH1A1 GSN KLF9 PER2 ANGPTL2 PSME2 PABPC1 MFAP5 LPCAT3 ATXN1 ACTA2 ADAM19 LGALS1 ISLR PLSCR4 ERMP1 PLEKHO2 LIN7A ISYNA1 LAMA2 PDPN GNG11 PRF1 SLC14A1 PRRX1 SNCAIP SEMA3F KCTD9 CDK6 ADCY7 DIRAS2 TYRO3 PPP1R12A STAP2 CDCA4 EMILIN2 EFEMP1 FLRT2 LRRC8E TIAM1 CA4 CD59 F8 LHFPL6 OGN FSTL1 PER1 ST3GAL4 SLC39A4 TRIM36 JUP IDO1 PGAP3 NRP2 SYT11 LAMA4 DPYSL3 CPE TGM2 PRDM1 NDUFA13 ANK2 HDAC9 F2R ST8SIA1 IRF1 ZFP36L1 SMARCC1 SERPINA3 FLNC RNASE1 GZMA TPPP3 CAMK2G TUBA4A CNN3 TRAF3 CSTB ITGB2 CLDN7 SCNN1B PAK4 SERPINA1 PTPRZ1 SNCG CCNE1 MITF HNF1B STXBP2 PRR16 IL24 CHD7 NES PARP8 CNTNAP1 SLCO3A1 PDLIM3 SORL1 C1S ADAMTS6 THBS2 MYH14 DHCR7 EPB41L2 HOXB6 ILK GOLT1B CSRP2 ZEB1 MGLL SERPINE2 SCD TOB1 CELF2 ZDHHC3 TFF2 CAPN9 PRRG2 ANTXR1 MGAT1 CPA3 TSC22D3 BIRC3 USP25 CEMIP2 CD47 MGAT2 PHLDA1 SPINK1 CTCF PNMA2 RAB31 ZFHX4 CRISPLD2 FUT9 BCAS1 LCP1 NQO2 CD248 EVPL TMPRSS2 SLC16A3 MN1 COL11A1 ACVRL1 GULP1 WNT2 CASQ1 RECK F13A1 CHAF1A IGF1 CREB5 CAP2 NFIX MOXD1 COL1A2 FMO5 CDK2 AGO4 FZD3 BAG1 FJX1 CCNO LSM4 WARS1 CAB39 PLAC8 SLC37A1 PPL LAMA3 TNFSF12 OVGP1 SAMD4A SLC35G2 KCNJ15 SLC61A1 USP46 CRYAB COL6A3 NPRL2 AMACR SGPP1 CSRP1 JAM2 ARHGAP10 PPM1H SGSM3 S100A6 CACNB3 SLC19A1 CANX PTPRF LYRM1 PAXBP1 LRP8 MTMR14 GDPD3 SNAP91 PPP1R3D MAPK10 HSPA12A POR ELF3 GFI1 MBOAT7 PCOLCE2 CILP ATR KCNE4 MAOB TMSB10 ST14 AEN FGL2 TMC6 B4GALT3 SLC11A2 SMAD6 LRRC17 FYN IL2RG KLK11 DES SIRT7 MCAM SYNM DDR2 CCL2 ABHD14A LLGL2 CDK14 CPED1 PLEKHG3 S100A3 ICA1 PTGER2 AGMAT FHL3 SEMA3A IFIH1 KLHL2 GALNT6 MYO5C CLDN14 MYL9 ACP5 NEIL1 BNC2 CLIP3 PLCE1 RAB11A GORASP1 DNM1 TTR FBXL2 PRSS16 ACOXL INA PCBD1 CALD1 LITAF MMP9 DDAH1 ERBB2 P2RX7 GPR37 ADAP2 LRBA ABCD3 FBXO5 COL16A1 FGD6 KRT14 GABRP KIF5C RSAD2 TMEM106C TSEN2 RAB11FIP1 IFNG GLI3 TANK CDKN3 CD82 CSDC2 RNH1 PDLIM4 KCNK5 LIMCH1 CDR2 CDH11 SLC25A1 PARVA SPARC CASP9 UBQLN4 VEGFC UBE2L6 PID1 KIRREL1 CFAP298 VGLL1 RELN ACOT7 GSDME CD68 SLC2A3 MMRN2 TRIM28 DHRS2 CDK5RAP3 LY96 ELK3 COL8A2 ANKRD46 ELOVL6 ACSM3 SCRIB FAM13A TRPV2 CCNG2 CCND2 SLIT2 FBLN1 MAL GAS6 ITGA5 SMARCA4 WWC1 MTMR4 VIM NAP1L3 NACC2 SOX4 TPM2 COLEC12 PDZRN3 EPN3 PTPRD KCNMB1 SC5D SLC22A4 NTM CNDP2 TM7SF2 TMEM63A TUFM TRAF5 STK10 DCN TRIM3 VSIG10 TJP2 EPS8L1 HERC6 PCK2 HAT1 TRAF4 CCNA1 ITGAV GFPT2 CXCL12 ERGIC3 IRX5 CRTAC1 RIN3 SMTN LYPLA2 SLC12A8 ALDH5A1 GM2A ADAMTS2 RAB25 ANGPT1 CPA4 PALLD PTHLH VIPR1 IFIT1 TOX ELOVL4 CERK GLI2 ABHD5 CLDN4 PLN TMBIM6 PLEKHG6 SCUBE2 SLC22A5 CNKSR1 CBLC ALAS1 SLC2A10 PSCA NABP1 OMD TIAM2 ROR1 ANXA1 SPINT2 RUNX1T1 ANXA2 MAN1C1 COL6A1 CDH1 PTK2 ALDH1B1 B4GALT4 TRPM4 MARCKSL1 SPINK4 COL3A1 MEOX2 RTN1 HMGCS2 UNC93B1 PRR15L SRGN PLS1 PLCD1 PMAIP1 CD74 GRB7 KLK5 COL5A3 MMP11 GRTP1 ZNHIT6 KCNG1 GCLC KLRD1 KRT19 ALOX5 AP1M2 MAP1B MAP1A ADORA1 TGM1 STK17B ZNF365 ATP10B ST6GALNAC5 GAS1 ATP1B3 SERPINB1 STXBP1 MAP7D3 PTPRM RAB23 TRIM32 FASN SERPING1 ARMC7 PCDH7 DDX60 SIRAL2 MFSD12 NPC1 GFOD1 EPYC RASSF7 BCAP31 AGPS RARRES2 IL13RA1 PMEPA1 PKIA ARHGAP24 SSBP2 PRR5L TMEM62 ATP2C2 SCRG1 EPHA3 HEPH KCNJ8 C2CD2 LMCD1 RCN3 GIPC1 ME3 GRHL2 PCOLCE AP1B1 MADD CLEC7A ERBB3 ZEB2 WWC2 P4HB FAM171A1 POSTN DNAJB4 TH PRKCD RAB5B MSX2 SH3YL1 RBM47 TNFAIP6 TGFB1I1 MCM3 ZDHHC6 MNDA HMGCR TNS1 TXNRD1 LAD1 CD84 ATOX1 ESRP1 SLC47A1 SPSB1 NEDD4L EHD2 GGCX MAPRE2 RFTN1 MFAP4 CYRIB L1CAM TPM1 PDZK1IP1 ITGBL1 ZCCHC24 RUSC2 ESRP2 SH3TC1 DENND3 TNFAIP3 CASQ2 PAPSS2 ISG20 C1R TAGLN SFRP4 HADHA SOX9 CEBPB SPEG HOOK2 PDLIM7 ZBP1 PEX19 SPP1 C2orf68 ARHGAP4 NFKB2 EPCAM PFKFB3 COL5A2 RGS16 FLNA EFNA4 MTUS2 HPSE MYLK EVC BTC TRIM27 FBXL7 BPNT1 MAOA B2M EPB41L1 FGFBP1 SULT1A1 UPF1 FAS SGPL1 PNKP PPARG KANK1 ACOX1 PTPRO OLFML2B MOGS SLC44A4 PLAUR CLEC11A CDK3 E2F8 ARHGAP22 ATP8B1 SLC22A3 SLCO1B3 FMO2 DUS1L WAS DNAJB5 SCG2 FUCA1 FDFT1 TCF7L1 TNFSF4 PI15 LARP6 ZNF345 SACS SCD5 GPX7 TGFB3 ENOSF1 ROR2 CNTN1 KLF5 EIF4EBP2 DYNC1LI1 CSPG4 ADAM23 SOCS3 CCN2 MYO1B P2RY6 ZMYND8 B3GALNT1 GPM6B TSPAN14
Column: pgen.1007571.s001.xlsx-S1_Table-Unnamed_1
Caption: List of genes (n = 829) used to identify basal and luminal subtypes in canine iUC samples.(XLSX)  Click here for additional data file

Genes (66): RAPGEF3 IL17B TMT1A MFAP4 DGAT2 TGFBR2 TSC22D1 IGFBP6 FTO CLDN8 AK5 TGFBR3 KLF4 VWF PTPRM MGLL ZEB2 PTHLH DPT LAMB3 HOXA5 FERMT2 RGS5 PDK4 ALDH1A1 PER2 DST PEMT EPAS1 HOXA7 GPX3 LARP6 ABLIM1 PPP1R15A ACADVL MBNL2 TSHZ2 RBP4 MAOA AOC3 APOD CBLN4 LPL EDNRB NFIA CD36 FHL1 ACTC1 KANK2 ITGA7 ADRA2A WASF3 COL17A1 SOBP PPARG ACSL1 CSRP1 DUSP6 AQP1 FOSB GSN TXNIP MEOX1 TFPI ACTG2 CDO1
Column: pgen.1007571.s003.xlsx-S3_Table-Unnamed_1
Caption: List of genes used to assign claudin-low subtype in canine iUC.(XLSX)  Click here for additional data file

Genes (20): SNAI2 CACNA1D CCSER1 ZEB1 KLHDC7A CLDN3 CLDN7 DHRS2 VSIG2 CLDN4 FAM3B GRHL3 BMP3 CDH1 ZEB2 BCAS1 VIM GPX2 SNX31 SLC14A1
Column: pgen.1007571.s003.xlsx-S3_Table-Unnamed_3
Caption: List of genes used to assign claudin-low subtype in canine iUC.(XLSX)  Click here for additional data file

Genes (28): LYN CD3D DEF6 IRF4 CD79A LTB LAPTM5 RELB P2RY10 ADAM33 MS4A1 CTSH ADAMDEC1 VAV1 CSK TLR7 PTPN7 CD38 SIT1 CTSS PDCD1 TNFRSF17 PLAC8 CCDC88B LGALS2 FCRL5 LAX1 LIMD2
Column: pgen.1007571.s003.xlsx-S3_Table-Unnamed_5
Caption: List of genes used to assign claudin-low subtype in canine iUC.(XLSX)  Click here for additional data file

Genes (59): IL17RC CXCL10 IL15RA CCL3 CCL28 IL4R IL20RB CXCR5 CCL4 IL17RD IL4I1 IL18BP CCL17 IL23A IL34 IL6ST CCL2 CCR10 CXCL12 IL16 IL24 IL18R1 CCL22 IL1R2 IL12A IL7 IL17RE CCRL2 IL33R IL2RA IL33 IL17B CXCL17 CCL5 CCR6 CCR8 IL22RA1 IL20RA CCR2 CCR3 CCR7 IL12RB2 IL21R CCL8 IL1B IL2RB IL27RA CXCR4 IL3RA IL1A IL18 CXCR6 IL9R CCR4 IL15 IL1RAP CXCR3 CCL19 IL1RN
Column: pgen.1007571.s003.xlsx-S3_Table-Unnamed_7
Caption: List of genes used to assign claudin-low subtype in canine iUC.(XLSX)  Click here for additional data file

Genes (39): CYP4B1 RXRA HMGCS2 TMEM97 ERBB2 UPK3A TRAK1 PLEKHG6 BHMT SPINK1 UPK1B GPD1L KRT20 UPK1A SCNN1G PPARG CYP2J2 KLF5 ERBB3 GPX2 RAB15 RNF128 KRT19 TOX3 PPFIBP2 VGLL1 SLC9A2 UPK2 FGFR3 SEMA5A FBP1 GDPD3 GATA3 FOXA1 SLC27A2 TMPRSS2 CAPN5 SCNN1B TBX2
Column: pgen.1007571.s002.xlsx-S2_Table-Unnamed_1
Caption: List of genes used to assign luminal, basal and infiltrated tumors.(XLSX)  Click here for additional data file

Genes (13): KRT5 TGM1 KRT1 CD44 PI3 SCEL CD274 KRT14 HES2 CDH3 EGFR MYC DSG3
Column: pgen.1007571.s002.xlsx-S2_Table-Unnamed_3
Caption: List of genes used to assign luminal, basal and infiltrated tumors.(XLSX)  Click here for additional data file

Genes (32): TAGLN RGS2 CDH11 IRF8 COL3A1 ALOX5AP ACTA2 COL8A1 SERPINE2 TYROBP DOCK2 C1QB PLEK RARRES2 CTSK PDLIM3 CSF1R CCL2 CD48 TMEM119 ITGB2 COL1A2 LUM SRGN PTGDS LY96 SPON1 PODN RGS1 COL6A3 WAS DCN
Column: pgen.1007571.s002.xlsx-S2_Table-Unnamed_5
Caption: List of genes used to assign luminal, basal and infiltrated tumors.(XLSX)  Click here for additional data file

Genes (60): COL1A1 AGR2 RASA3 KIF5C ZEB1 ERBB2 CLDN7 TLE2 SULT1A1 PALLD MYLK MYL9 ELOVL6 CAV1 WAS BCAS1 CYP1A1 LYN TAGLN PPARG VGLL1 TMEM97 FGL2 SCNN1B UPK3A LIMCH1 CLDN3 RCN3 GRB7 DCN SERPINE2 VIM ACTG2 SERPINA1 EMP3 TPM2 CDK3 RNASE1 MMP9 SOCS3 AXL GDPD3 CAPN5 ACTA2 RARRES2 CCN2 SLC14A1 FBLN1 FBP1 PRRX1 TGFBR3 DES LY6E SOX9 CDH1 PLEKHG6 KCNJ15 COL1A2 DHRS2 CTSE
Column: pgen.1007571.s005.xlsx-S5_Table-Unnamed_1
Caption: List of genes selected to segregate canine iUC into basal and luminal subtypes.(XLSX)  Click here for additional data file

Paper: PMC6101404
